Paper: PMC11049905
Gene lists read by software from the paper's tables and supplementary files (Rummagene). Names were converted to human gene symbols, whatever the organism studied; row order is not kept.

Column: genes-15-00420.nxml-Table_2-PrecisionLink_Biobank_White
Genes (11): CRHR1, DPP10, FBXL7, FCER2, GLCCI1, GNGT2, HDAC9, NDFIP1, STAT6, TBXAS1, TBXT
